Paper: PMC6612423
Gene lists read by software from the paper's tables and supplementary files (Rummagene). Names were converted to human gene symbols, whatever the organism studied; row order is not kept.

Column: peerj-07-7180-s002.docx-0-Gene
Caption: Subset of non-lethal skeletal dysplasiasAD indicates autosomal dominant, AR indicate autosomal recessive. EO indicates that the dysplasia interferes with endochondral ossification, while IO indicates that the dysplasia interferes with intramembranous ossification  Click here for additional data file
Genes (10): ALPL, COL10A1, COL2A1, COMP, FGFR3, GLI3, PEX7, PTH1R, SLC26A2, SOX9
